Paper: PMC11519100
Source: Rummagene, which extracts columns of genes from supplementary tables. Genes are given as human symbols even where the study used another organism, and not in the table's order.

Column: 125_2024_Article_6241.nxml-Table_2-Gene
Genes (5): AP1S1, KMT2E, EPB41L4B, THAP7, FAM161A

Column: 125_2024_6241_MOESM1_ESM.pdf-2-Gene
Genes (8): NAT16, METTL4, FAM161A, LTA, AP1S1, THAP7, SLC10A6, CTSL

Column: 125_2024_6241_MOESM1_ESM.pdf-23-RPS19
Genes (6): FGFR3, PTF1A, CREBBP, PEX1, AIFM3, FOXF1

Column: 125_2024_6241_MOESM1_ESM.pdf-23-SCARF2
Genes (6): PIGL, ATXN10, GDF3, FGF10, WFS1, DACT1

Column: 125_2024_6241_MOESM1_ESM.pdf-23-STRA6
Genes (6): FGF8, BICC1, EP300, PIGO, WNT3, GDNF

Column: 125_2024_6241_MOESM1_ESM.pdf-23-TMCO1
Genes (6): FGF3, PIGN, GFRA1, ZMPSTE24, BMP7, ESRRG

Column: 125_2024_6241_MOESM1_ESM.pdf-23-TWIST2
Genes (6): GLI2, BRAF, PIGT, FBN1, ACTB, FMN1

Column: 125_2024_6241_MOESM1_ESM.pdf-23-UBR1
Genes (6): FOXC1, PIGV, FGFR1, HOXA13, CDC5L, ACTG1

Column: 125_2024_6241_MOESM1_ESM.pdf-24-MRPS22
Genes (8): SLC2A2, KCNJ1, ATP7B, TRPM6, CYP24A1, AGXT, AVP, AQP2

Column: 125_2024_6241_MOESM1_ESM.pdf-24-RRM2B
Genes (10): SCN4A, SCNN1G, ALDOB, FAH, GNA11, KCNJ10, CA2, SLC4A4, VIPAS39, CACNA1S

Column: 125_2024_6241_MOESM1_ESM.pdf-24-SCNN1A
Genes (10): FAM20A, CNNM2, SLC5A2, VIPAS39, SLC4A5, ALPL, KCNJ5, CLCNKB, CLCNKA, SLC12A1

Column: 125_2024_6241_MOESM1_ESM.pdf-24-SCNN1B
Genes (9): CLDN16, APRT, SLC26A1, AVPR2, KLHL3, WNK1, G6PC1, SLC6A19, CUL3

Column: 125_2024_6241_MOESM1_ESM.pdf-37-Gene
Genes (9): THAP7, NAT16, SLC10A6, FAM161A, AP1S1, EPB41L4B, CTSL, METTL4, LTA

Column: 125_2024_6241_MOESM1_ESM.pdf-38-Unnamed_1
Genes (11): KMT2E, NAT16, METTL4, CTSL, TSEN54, AP1S1, FAM161A, LTA, THAP7, SLC10A6, EPB41L4B
